Gene lists read by software from the paper's tables and supplementary files (Rummagene). Names were converted to human gene symbols, whatever the organism studied; row order is not kept.

Genes (9): BAX, CXCL12, MARCKS, PDPK1, PTEN, SOX9, STAT5B, TJP1, VEGFA
Column: cancers-09-00071.nxml--Gene_target_s
Caption: to specific chemotherapy drugs, which might provide candidates for monitoring treatment response in patients (**Table 1**)  Functional studies of exo-miRNAs in breast cancerER, p27PTENBAXSOX9CCND2, CCND3STAT5BHoxD10, KLF4E-cadherinPyruvate kinase (​PKM2), Citrate synthase (​CS)ZO-1PDPK1PLAU, AMOTL1, NRP1, ETS2VEGFMARCKSCXCL12

Paper: PMC5532607
